Paper: PMC13506326
Source: Rummagene, which extracts columns of genes from supplementary tables. Genes are given as human symbols even where the study used another organism, and not in the table's order.

Column: 41375_2026_3042_MOESM2_ESM.pdf-1-FAN1B_FANCD2_Fanconi_AnemiaFANCEFANCF_FANCL
Genes (50): TOP3A BRCA2 ERCC3 NEIL3 FANCM MMS19 PARP4 CUL3 INO80 GTF2H1 HMGB2 BLM ERCC5 HMGB1 BRCA1 BRIP1 POLD2 XRCC2 EME1 RBX1 POLK ERCC2 NSMCE1 USP1 RAD54L DNA2 TP53BP1 RBBP8 POLL ERCC1 APEX2 SMARCAD1 APEX1 ERCC6 NFATC2IP SMC5 TOP3B POLQ HFM1 DDB1 LIG3 WRN SMC6 PARP1 BARD1 WDR48 NBN HELQ XAB2 UNG

Column: 41375_2026_3042_MOESM2_ESM.pdf-1-FANCA_PFAN-CDv2alue_0_001_FANCE
Genes (49): HMGB1 DDB1 FANCL WRN UNG BRCA2 BLM ERCC6 POLE PARP1 PPP4R4 INO80 ERCC2 POLL RAD54L SMC5 GTF2H1 WDR48 POLQ PARP4 RAD51D RBBP8 USP1 APEX1 RFC1 XRCC2 BRCA1 TOP3B TP53BP1 ERCC5 POLK MRE11 SMC6 MMS19 CUL3 NBN LIG3 HELQ BRIP1 ERCC3 EME1 SMARCAD1 HMGB2 RPA4 HFM1 TOP3A APEX2 FANCF BARD1
